Paper: PMC10178682
Source: Rummagene, which extracts columns of genes from supplementary tables. Genes are given as human symbols even where the study used another organism, and not in the table's order.

Column: ijms-24-07942.nxml--Target
Caption: given sialyltransferase and individual potassium channels by at least two databases, are shown in **Table 2**  The microRNAs anticipated as the common regulators of the expression of particular sialyltransferases and potassium channels. The microRNAs were indicated by at least two of three independent repositories (TargetScan [75], MirTarBase [76,77] and MirDB [78]). For each microRNA we present the references which describe its association with hypoxia ([miRNA–Hypoxia]) and/or state that it is an exosomal microRNA ([miRNA–Hypoxia])ST8SIA3ST6GAL2ST6GALNAC4ST6GAL1ST6GALNAC6ST8SIA5ST6GALNAC5ST8SIA4
Genes (7): LDHA, GLO1, BSG, PDK4, NOX4, HK2, PRKAA1

Column: ijms-24-07942.nxml--Sialyltransferase
Genes (8): ST6GALNAC4, ST6GALNAC5, ST6GALNAC6, ST8SIA4, ST8SIA3, ST6GAL2, ST8SIA5, ST6GAL1
